Paper: PMC6852955 (part 1 of 2)
Gene lists read by software from the paper's tables and supplementary files (Rummagene). Names were converted to human gene symbols, whatever the organism studied; row order is not kept.

Column: 13072_2019_313_MOESM2_ESM.xlsx-PSC_DE_genes-gene
Caption: Principal component analysis (PCA) of log**2**  Additional file 2: Table S2. Differentially expressed genes across HD astrocyte differentiations
Genes (2208): AAMDC, AARS1, AARSD1, AASDH, ABCA1, ABCA2, ABCA3, ABCF1, ABHD13, ABL2, ABRACL, ABT1, ABTB3, ACAA2, ACAP3, ACBD5, ACKR3, ACO1, ACOT7, ACOT8, ACOX1, ACSL3, ACTA2, ACTC1, ACTRT3, ACVR1, ACVR2B, ADAM9, ADAMTS1, ADAMTS5, ADARB2, ADD3, ADGRL2, ADH4, ADI1, ADISSP, ADM2, ADNP, ADO, AFDN, AFP, AGTRAP, AHSA1, AIMP1, AJUBA, AK1, AK4, AKAP9, AKIRIN1, AKNA, AKR1B15, AKR7A3, ALKBH7, ALYREF, AMDHD2, AMFR, ANAPC11, ANAPC15, ANKMY2, ANKRD13A, ANKRD18A, ANKRD39, ANKRD46, ANOS1, ANP32A, ANP32B, ANPEP, ANTKMT, ANXA10, ANXA2, ANXA4, ANXA6, ANXA9, AP1M2, AP2S1, AP3M1, APEX1, API5, APLP1, APOA1, APOC1, APOE, APRT, ARFGAP3, ARHGAP23, ARHGAP36, ARHGDIG, ARHGEF19, ARHGEF2, ARID3A, ARIH1, ARL14EP, ARL2, ARL3, ARL4C, ARL4D, ARL5B, ARL6IP4, ARL6IP5, ARLN, ARMH3, ARNT2, ARPC3, ARRDC3, ARRDC4, ARSA, ASAP1, ASF1B, ASNS, ASRGL1, ASS1, ASTN1, ATAD1, ATF3, ATG101, ATG9A, ATL3, ATOX1, ATP10D, ATP23, ATP2C2, ATP5F1D, ATP5F1E, ATP5IF1, ATP5MC1, ATP5MC2, ATP5ME, ATP5MF, ATP5MG, ATP5MJ, ATP5MK, ATP5PD, ATP5PF, ATP5PO, ATP6V0D2, ATP6V1H, ATP8A1, ATP9A, ATPAF1, ATRN, ATRNL1, AURKAIP1, AURKB, AURKC, AXL, AZIN1, B3GALNT1, B3GNT7, B4GALT5, B4GALT6, BACC1, BAIAP2L2, BANF1, BAX, BBLN, BBS4, BCAR3, BCAT1, BCHE, BCL7C, BCOR, BDH1, BEX1, BEX2, BEX3, BICDL2, BICRAL, BID, BIK, BLOC1S1, BLOC1S6, BLTP3A, BLVRA, BLVRB, BMP1, BMP4, BMPR1A, BNIPL, BOC, BOD1L1, BPTF, BRI3BP, BRIX1, BRMS1, BROX, BSCL2, BTAF1, BTBD3, BTF3, BTN2A1, BUD23, C10orf88, C11orf52, C11orf96, C12orf56, C12orf57, C19orf53, C1QTNF3, C1orf122, C1orf198, C1orf35, C1orf54, C2CD5, C2orf68, C5orf15, C5orf34, C6orf132, C6orf52, C6orf62, C9orf72, CA11, CA2, CA3, CA4, CA9, CAB39, CACHD1, CACNA1F, CACYBP, CADM2, CALB2, CALCA, CALCRL, CALM1, CAMK1G, CAMTA1, CAPG, CAPN7, CAPSL, CARMIL1, CARS1, CAT, CATSPERZ, CAVIN3, CBLC, CBR1, CBX1, CBX4, CCDC12, CCDC124, CCDC167, CCDC18, CCDC34, CCDC39, CCDC59, CCDC85B, CCDC88C, CCKBR, CCNB1, CCNJ, CCNQ, CCNT1, CCSAP, CD109, CD1D, CD320, CD47, CD63, CD8B, CDC123, CDC20, CDC26, CDC37, CDC42EP1, CDC42EP4, CDC50A, CDCA3, CDH1, CDH10, CDH11, CDH2, CDH6, CDH7, CDH9, CDIN1, CDK11A, CDK14, CDK15, CDK17, CDK2, CDK2AP2, CDK6, CDKN2AIP, CEBPB, CEBPG, CENPE, CENPF, CENPW, CEP120, CEP15, CEP290, CER1, CFAP210, CFAP410, CFC1, CFDP1, CFL1, CGA, CGN, CGRRF1, CHAC1, CHCHD1, CHCHD10, CHCHD2, CHCHD5, CHMP2A, CHMP4A, CHRNA4, CHRNA9, CHST10, CHTF18, CIAO2B, CILK1, CINP, CIPC, CIRSR, CISD1, CITED2, CKS1B, CKS2, CLASRP, CLCN3, CLCN7, CLDN3, CLDN4, CLDN6, CLDN7, CLGN, CLIC1, CLIC4, CLN8, CLSPN, CLTA, CMTM7, CNEP1R1, CNKSR1, CNPY2, CNPY3, CNPY4, CNTN2, CNTN4, CNTNAP3, CNTNAP4, COA3, COA4, COASY, COBL, COCH, COL11A1, COL15A1, COL16A1, COL18A1, COL1A2, COL2A1, COL3A1, COL4A5, COL5A2, COL6A3, COLEC10, COLEC11, COLEC12, COMMD1, COMMD4, COMMD6, COMTD1, COPE, COPRS, COPS6, COPS9, COPZ1, CORO2A, COX14, COX17, COX20, COX4I1, COX5A, COX5B, COX6A1, COX6B1, COX6C, COX7A1, COX7A2, COX7A2L, COX7B, COX8A, COXFA4, CPD, CPEB1, CPNE8, CPNE9, CPXM2, CPZ, CRABP1, CRACR2B, CRB2, CRB3, CREBL2, CRELD2, CRIP1, CRIP2, CRIPTO, CRISPLD1, CRKL, CRLF1, CRTC3, CRYM, CSGALNACT2, CSNK2B, CSPG4, CST3, CSTB, CTDNEP1, CTDP1, CTDSP2, CTDSPL, CTH, CTHRC1, CTNND2, CTPS2, CTSV, CTXN1, CUEDC2, CUTA, CUZD1, CWC15, CYB561A3, CYB5A, CYBA, CYC1, CYLD, CYP11A1, CYP2S1, CYP39A1, CYTH4, CZIB, DAB1, DAD1, DAP, DBI, DBNDD2, DCAF17, DCBLD2, DCHS1, DCTN3, DCTN4, DCTPP1, DCUN1D4, DDAH2, DDIT4, DDT, DDX17, DDX39A, DDX3X, DDX46, DDX54, DDX56, DENND11, DENND4C, DENND5A, DESI2, DGKA, DGKB, DGKK, DGUOK, DHODH, DHRS1, DHRS3, DHX40, DHX58, DISP1, DKK1, DLG5, DLGAP3, DLX5, DMAC1, DMAP1, DMTF1, DNAAF9, DNAJA1, DNAJA2, DNAJB1, DNAJC16, DNAJC18, DNAJC19, DNAJC2, DNAJC6, DNAJC9, DNMT3A, DNPH1, DOCK8, DPCD, DPH7, DPM3, DPRX, DPY19L1, DPY19L4, DPY30, DR1, DRAXIN, DRD3, DRG1, DTL, DTX4, DTYMK, DUOX1, DUS3L, DUSP16, DUSP23, DUSP6, DUT, DYNC2I1, DYNLL1, DYNLL2, DYNLRB1, DYNLT1, DYRK1A, EAF1, EAF2, EBF2, EBNA1BP2, EBP, EBPL, ECE2, ECI1, EDEM3, EDF1, EDIL3, EDNRB, EEF1B2, EEF1D, EEF1G, EEF2KMT, EFNB1, EGLN1, EGR4, EHD3, EIF2AK3, EIF3A, EIF3F, EIF3G, EIF3H, EIF3I, EIF3K, EIF3M, EIF4A1, EIF4E2, EIF4E3, EIF5A2, EIF5B, EIF6, ELF3, ELK3, ELMO2, ELOF1, ELOVL4, ELOVL5, ELP6, EMC6, EMG1, EML1, EN2, ENHO, ENPP2, ENY2, EP400, EPAS1, EPCAM, EPGN, EPHA3, EPHA4, EPHA7, EPN3, EPPK1, EPS15, EPS15L1, EPS8L1, EPSTI1, ERGIC3, ERH, ERICH1, ERMP1, ERP27, ERP29, ERV3-1, ESF1, ETFB, ETV1, ETV5, EXOSC1, EXOSC3, EXOSC4, EXOSC5, EXOSC6, EXOSC7, F2, F2R, FAAP20, FABP1, FABP3, FABP5, FABP7, FAM111A, FAM111B, FAM120C, FAM133B, FAM161A, FAM162A, FAM167A, FAM171A2, FAM171B, FAM174C, FAM185A, FAM32A, FAM50A, FAM53B, FAM53C, FAM8A1, FAM91A1, FANCE, FAR1, FARSA, FAU, FAXDC2, FBL, FBN1, FBXL15, FBXL19, FBXL20, FBXO11, FBXO30, FBXO43, FBXW11, FCF1, FDX2, FEM1B, FEM1C, FEZ1, FEZ2, FGB, FGF1, FGF17, FGF19, FGFR2, FIBIN, FIS1, FKBP11, FKBP2, FKBP5, FLNC, FLRT3, FOCAD, FOLR1, FOXA2, FOXJ2, FOXRED2, FRA10AC1, FREM1, FRG1, FRMD8, FRRS1, FRZB, FSTL1, FTH1, FTL, FTO, FUNDC2, FUOM, FUT1, FUT2, FYN, FYTTD1, FZD10, FZD8, G0S2, GAA, GAB1, GABARAP, GABARAPL2, GABRB3, GADD45GIP1, GADL1, GAL, GAL3ST4, GALM, GALNT10, GALNT16, GALNT2, GANC, GATA3, GBX2, GCA, GCHFR, GDAP1, GDAP1L1, GDF15, GDF3, GEMIN6, GEMIN8, GFRA2, GGT1, GK, GLB1L2, GLOD4, GLRX2, GLRX5, GLS, GLT8D2, GM2A, GMDS, GMNN, GNA11, GNA13, GNG12, GNG2, GNG5, GNL3L, GNMT, GNS, GOLGA4, GORASP1, GPAM, GPATCH4, GPCPD1, GPD2, GPM6A, GPM6B, GPR180, GPRASP3, GPT2, GPX1, GPX4, GRAMD2B, GRB10, GRB7, GREB1L, GRHL2, GRHPR, GRIA1, GRIP1, GRPEL1, GRPEL2, GSC, GSTK1, GSTM5, GSTO1, GSTO2, GSTP1, GTF2E1, GTF2F2, GTF2H5, GTF3C6, GTPBP8, GULP1, GZF1, H1-0, H1-1, H1-3, H1-4, H1-5, H2AC12, H2AC19, H2AC20, H2AC25, H2AJ, H2AZ1, H2BC9, H3-3A, H4C12, H4C5, HABP4, HACE1, HAPLN1, HAPLN3, HAUS7, HDAC9, HDGFL2, HEBP1, HEBP2, HECTD3, HEPH, HERPUD1, HESX1, HEXIM1, HEYL, HHAT, HHIP, HIGD2A, HIKESHI, HILPDA, HINT1, HINT2, HIPK3, HMG20A, HMGA2, HMGB1, HMGB3, HMGN2, HMMR, HMOX2, HNRNPA1, HNRNPA3, HNRNPUL2, HOOK2, HOXB1, HOXB2, HPDL, HPF1, HPS1, HPS4, HPS6, HRAS, HRC, HS1BP3, HSD11B2, HSD17B10, HSD17B7, HSDL1, HSDL2, HSF2, HSP90AB1, HSPA13, HSPA1A, HSPA8, HSPB1, HSPBP1, HSPE1, HTATIP2, HTR7, HYPK, ICA1, ID1, ID4, IDE, IER3IP1, IFI27L2, IFNGR1, IFRD1, IFT27, IGBP1, IGF2, IGF2R, IGFBP3, IGFBPL1, IHO1, IL17RE, IL20RB, ILDR2, ILRUN, IMP3, INCENP, INHBE, INO80B, INSIG1, INSL4, INTS7, IPO11, IQGAP3, IRAK3, IRF2BPL, ISCU, ISG15, ISL2, ISOC2, ISYNA1, ITGA5, ITGAV, ITM2A, ITPRIP, JAG1, JAM2, JAM3, JDP2, JPH1, JPT1, JUND, KANSL3, KBTBD8, KCND2, KCNK10, KCNK12, KCNN1, KCNS3, KCNT2, KCTD10, KCTD20, KCTD7, KDF1, KDM5C, KDM6A, KGD4, KHDC1L, KIDINS220, KIF21B, KIRREL1, KIRREL2, KITLG, KLF1, KLF10, KLF11, KLHDC4, KLHL31, KLHL5, KLHL7, KLHL8, KLK7, KNOP1, KNTC1, KPNA2, KPNB1, KRABD3, KRR1, KRT18, KRT19, KRT7, KRT8, KRTCAP2, KRTCAP3, KXD1, KYNU, L1CAM, LAD1, LAMA4, LAMB2, LAMC1, LAMC3, LAMP2, LAMTOR2, LAMTOR4, LARP7, LARS2, LATS1, LBR, LCP1, LDHB, LDOC1, LEF1, LEFTY1, LEFTY2, LGALS3, LGR4, LGR5, LHFPL6, LIMCH1, LIN9, LITAF, LLPH, LMLN, LMO3, LMO4, LMO7, LNPK, LONRF1, LOX, LRAT, LRATD2, LRIG1, LRIG2, LRIG3, LRP11, LRP12, LRP4, LRPAP1, LRR1, LRRC17, LRRC40, LRRC4C, LRRC61, LRRC8D, LSM1, LSM2, LSM3, LSM4, LSM5, LSM6, LSM7, LTBR, LUC7L, LUC7L3, LUZP1, LY6E, LYAR, LYPD2, LYPLA1, LYPLA2, LYRM4, LYSMD3, LZTS1, MACROD1, MAD2L2, MAGEH1, MAGOH, MAGT1, MAK16, MALSU1, MALT1, MAML1, MAN2A2, MANF, MAP2, MAP2K2, MAP3K1, MAPK1, MAPK12, MAPK14, MAPKAPK2, MAPKBP1, MARVELD3, MATCAP2, MATN3, MAU2, MBD3L1, MBTPS2, MCF2, MCOLN3, MCRIP1, MCTS1, MDFIC, MDH2, MDK, MED11, MED23, MED4, MED6, MEGF10, MEGF6, MEIS1, MEIS2, MEPCE, METRNL, METTL1, METTL26, MEX3C, MFAP1, MGAT5B, MIA2, MICOS10, MICOS13, MIEN1, MIF, MIS18A, MIX23, MKI67, MKX, MLKL, MMGT1, MMRN1, MMUT, MN1, MNS1, MOAP1, MON2, MORN4, MOXD1, MPHOSPH10, MPHOSPH8, MPO, MPV17L, MRC2, MRFAP1, MRI1, MRPL11, MRPL12, MRPL13, MRPL14, MRPL15, MRPL16, MRPL17, MRPL18, MRPL2, MRPL20, MRPL21, MRPL22, MRPL23, MRPL24, MRPL27, MRPL33, MRPL34, MRPL36, MRPL38, MRPL4, MRPL40, MRPL41, MRPL43, MRPL46, MRPL47, MRPL48, MRPL51, MRPL52, MRPL53, MRPL55, MRPL57, MRPS11, MRPS12, MRPS14, MRPS15, MRPS17, MRPS2, MRPS21, MRPS23, MRPS25, MRPS28, MRPS30, MRPS33, MRPS34, MRPS6, MRPS9, MRTO4, MT1E, MT2A, MTCH2, MTERF2, MTFP1, MTHFD2, MTHFS, MTM1, MTMR2, MTMR6, MTO1, MTR, MTRR, MTX1, MVD, MYCL, MYDGF, MYG1, MYL12A, MYL12B, MYL6, MYL6B, MYL7, MYLIP, MYLK3, MYO1E, MZT2B, NAA10, NAA30, NAA38, NAA50, NACA, NADK2, NAGK, NALF1, NANS, NAP1L1, NASP, NAXE, NCALD, NCAM1, NCAN, NCAPG2, NCCRP1, NCEH1, NCR3LG1, NDN, NDRG1, NDRG3, NDUFA1, NDUFA10, NDUFA11, NDUFA12, NDUFA13, NDUFA2, NDUFA6, NDUFA7, NDUFA8, NDUFAB1, NDUFAF2, NDUFAF3, NDUFAF8, NDUFB1, NDUFB10, NDUFB11, NDUFB2, NDUFB3, NDUFB4, NDUFB6, NDUFB7, NDUFB8, NDUFB9, NDUFC1, NDUFS4, NDUFS5, NDUFS6, NDUFS8, NEDD8-MDP1, NEIL3, NEK7, NEMP1, NENF, NET1, NEU3, NEXN, NFE2L1, NFE2L2, NFIX, NFKB1, NFKBIA, NGFR, NHERF1, NHP2, NHSL3, NID1, NID2, NIFK, NKAP, NKD1, NKTR, NLGN1, NLGN4X, NLRP7, NME1-NME2, NME4, NMRK2, NODAL, NOM1, NOP10, NOP16, NOP53, NOPCHAP1, NOSIP, NOTCH2, NOTCH3, NOX4, NPAS1, NPC2, NPM1, NPM3, NPPB, NQO2, NRCAM, NRP1, NRP2, NSF, NSRP1, NT5C, NT5DC2, NTHL1, NTMT1, NTNG2, NTRK1, NTRK2, NUBP1, NUBP2, NUCKS1, NUCLEOLIN, NUDC, NUDT1, NUDT12, NUDT14, NUDT15, NUDT16, NUDT2, NUDT22, NUFIP1, NUMB, NUP210, NUP58, NUP62CL, NXPE3, NXT1, OGDHL, OIP5, OPRK1, OR2L5, OSTC, OTUD3, OVOL1, OVOL2, PA2G4, PABPC4, PABPN1, PAFAH1B3, PAFAH2, PAM, PAN2, PAPLN, PAQR3, PARD6B, PARK7, PAX3, PAX8, PBDC1, PBK, PBX2, PCBD1, PCBP1, PCBP2, PCDH1, PCDH18, PCDH8, PCDHGB7, PCGF1, PCK2, PCMTD2, PCOLCE, PCP4L1, PCSK1, PCYT2, PDAP1, PDCD5, PDGFRB, PDHA1, PDZD11, PDZK1, PEAR1, PEG10, PELI1, PELI2, PELP1, PET100, PEX1, PEX7, PFDN2, PFDN4, PFDN5, PFDN6, PFN1, PGA4, PGAP1, PGF, PGLS, PGP, PGPEP1, PHB1, PHF14, PHF5A, PHF8, PHKA1, PHKB, PHLDA3, PHPT1, PHYHIPL, PIAS4, PID1, PIERCE1, PIGN, PIGO, PIH1D1, PIK3C2B, PIM2, PIMREG, PIN1, PINX1, PITX1, PJA2, PKIA, PKIG, PKN3, PKNOX2, PKP3, PLA2G10, PLAC9, PLAGL1, PLAT, PLCL2, PLCXD3, PLD1, PLEK2, PLEKHA6, PLEKHG5, PLEKHJ1, PLEKHO1, PLOD2, PLP1, PLPP2, PLPP4, PLXNC1, PMAIP1, PMF1, PNISR, PNKD, PNKP, PNMT, PNN, PODXL, POGLUT3, POLE, POLE4, POLR1C, POLR1D, POLR1E, POLR1G, POLR1H, POLR2D, POLR2E, POLR2F, POLR2G, POLR2H, POLR2I, POLR2J, POLR2K, POLR2L, POLR3H, POLR3K, POMP, POP5, POP7, POT1, PPCDC, PPFIBP2, PPIA, PPIB, PPID, PPIG, PPIH, PPP1R14B, PPP1R16B, PPP1R1B, PPP4C, PQBP1, PRDX1, PRDX4, PRDX5, PRDX6, PREX1, PRICKLE2, PRKAB2, PRKACB, PRKCSH, PRKD3, PRODH, PROM1, PROM2, PROSER1, PRR13, PRRC2C, PRSS8, PRXL2A, PSAT1, PSENEN, PSMA2, PSMA3, PSMA5, PSMA6, PSMA7, PSMB10, PSMB3, PSMB4, PSMB6, PSMC3, PSMC5, PSMD13, PSMD4, PSMD9, PSME1, PSME2, PSME4, PSMG3, PSMG4, PSORS1C2, PTAFR, PTGDS, PTK2, PTMA, PTMS, PTOV1, PTPMT1, PTPN13, PTPN9, PTPRG, PTPRK, PTPRM, PTRH1, PTRH2, PTRHD1, PTTG1, PUDP, PUM2, PURA, PVR, PWWP2B, PYGO2, PYM1, PYROXD2, QTRT1, RAB20, RAB21, RAB25, RAB27B, RAB2B, RAB33B, RAB39B, RAB3GAP1, RAB3GAP2, RAB42, RAB5B, RAB6A, RAB8A, RABAC1, RACK1, RADX, RAMP3, RANGRF, RAP1A, RAPGEF4, RAPGEFL1, RARRES2, RASD2, RASEF, RB1, RBFA, RBM25, RBM28, RBM34, RBM39, RBM42, RBM47, RBM8A, RBMS1, RBMX2, RBSN, RBX1, RCBTB1, RDH13, REEP6, RERE, REX1BD, RFC4, RFC5, RFT1, RFWD3, RFX4, RFX5, RGL3, RGMB, RGS10, RGS16, RGS5, RHBDD1, RHBDL1, RHOC, RHOD, RHOG, RHOU, RHOV, RIC1, RIC8B, RIDA, RIMS3, RIOK3, RIPK2, RIPPLY3, RNASEH2A, RNASEH2C, RNASEK, RNASET2, RND3, RNF13, RNF138, RNF144B, RNF181, RNF182, RNF19A, RNF20, RNF38, RNF44, RNH1, ROBO1, ROBO2, ROMO1, RP2, RPA3, RPIA, RPL10, RPL10A, RPL11, RPL12, RPL13, RPL13A, RPL14, RPL15, RPL17, RPL18, RPL18A, RPL19, RPL21, RPL22, RPL22L1, RPL23, RPL23A, RPL24, RPL26, RPL27, RPL27A, RPL28, RPL29, RPL3, RPL30, RPL31, RPL32, RPL34, RPL35, RPL35A, RPL36, RPL36AL, RPL37, RPL37A, RPL38, RPL39, RPL4, RPL41, RPL5, RPL6, RPL7, RPL7A, RPL8, RPL9, RPLP0, RPLP1, RPLP2, RPP21, RPP25L, RPS10, RPS11, RPS12, RPS13, RPS14, RPS15, RPS15A, RPS16, RPS17, RPS18, RPS19, RPS19BP1, RPS2, RPS20, RPS21, RPS23, RPS24, RPS25, RPS26, RPS27, RPS27A, RPS27L, RPS28, RPS29, RPS3, RPS3A, RPS5, RPS6, RPS6KA2, RPS7, RPS8, RPS9, RPSA, RRAGC, RRBP1, RRM2B, RRP15, RRP8, RRS1, RSF1, RSL1D1, RSPO1, RTF1, RTL8C, RTN3, RTN4RL1, RTTN, RUNDC3B, RUSC2, RUVBL2, RWDD1, RYBP, S100A10, S100A11, S100A16, S100A6, SACK1F, SACM1L, SAFB2, SALL1, SAMD15, SAMD8, SAP18, SARNP, SCAF8, SCAND1, SCAND3, SCG5, SCML4, SCNN1D, SCO2, SCRN1, SCRN3, SCYL2, SDC3, SDF2, SDF2L1, SDHAF1, SDHAF2, SEC24A, SEC61B, SEC61G, SEL1L, SELENOH, SELENOP, SELENOW, SEMA3C, SEMA5B, SENP2, SERF1A, SERF2, SERINC1, SERPINB6, SERPINE1, SERTAD1, SESN2, SESTD1, SETD1A, SETD7, SEZ6, SF3A2, SF3B5, SF3B6, SFN, SGCB, SGMS2, SGO1, SGPL1, SH2B3, SH2D3A, SH2D4A, SH3BP1, SH3GL2, SH3GLB2, SH3RF3, SHD, SHMT2, SHOC2, SHPK, SIAE, SIGIRR, SIRAL2, SIRT1, SIVA1, SIX3, SKIL, SKP2, SLC12A2, SLC16A13, SLC16A14, SLC16A9, SLC17A6, SLC1A4, SLC23A2, SLC25A12, SLC25A24, SLC2A10, SLC2A11, SLC30A1, SLC30A5, SLC35A1, SLC35B4, SLC38A2, SLC38A4, SLC38A9, SLC39A11, SLC39A14, SLC3A2, SLC47A1, SLC4A5, SLC6A15, SLC6A9, SLC75A1, SLC7A1, SLC7A11, SLC9A6, SLCO2A1, SLCO4C1, SLIRP, SLIT1, SLITRK5, SLTM, SLX9, SMAD4, SMAGP, SMAP2, SMARCA2, SMCO1, SMCO4, SMIM19, SMIM20, SMIM7, SMOC2, SNF8, SNRNP25, SNRNP35, SNRNP70, SNRPA1, SNRPB, SNRPB2, SNRPC, SNRPD2, SNRPD3, SNRPE, SNRPF, SNRPG, SNTB1, SNX12, SNX25, SOCS2, SOD1, SOD3, SOST, SOX10, SOX11, SOX9, SP3, SPAG7, SPATA24, SPATA6, SPATC1L, SPC25, SPDEF, SPHK1, SPIN1, SPINT1, SPR, SPRED1, SPRY1, SPRY2, SPTLC1, SRA1, SREK1IP1, SRI, SRM, SRP14, SRP19, SRRT, SRSF11, SRSF3, SRSF5, SRXN1, SS18L2, SSB, SSBP1, SSBP2, SSR4, SSU72, SSUH2, ST14, ST3GAL2, ST6GALNAC3, ST8SIA1, STAG2, STAM, STAP2, STARD10, STARD7, STC2, STK17B, STK38L, STMN1, STOM, STRIP2, STS, STT3B, STX10, STX2, STX7, STX8, STXBP1, STXBP2, SUB1, SUCO, SUGT1, SUPT4H1, SUPV3L1, SURF1, SV2B, SWI5, SYF2, SYK, SYNGR2, SYT13, TAC1, TACR1, TADA1, TAF15, TAF1D, TAF9B, TAFA5, TAGLN2, TALDO1, TAP1, TARS1, TAX1BP3, TBCA, TBCB, TBL2, TCEAL2, TCEAL4, TCEAL5, TCEAL9, TCERG1L, TCF12, TCF15, TCTN2, TECR, TEK, TENM3, TENT2, TENT5A, TESMIN, TEX14, TEX29, TF, TFAP2A, TFPT, TGFBI, TGFBR1, THBS2, THBS3, THEM4, THSD4, THYN1, TIMELESS, TIMM10, TIMM13, TIMM17B, TIMM29, TIMM8A, TIMM8B, TIPE1, TIPIN, TJP3, TLCD1, TLCD5, TLE5, TMA7, TMC4, TMCC2, TMCC3, TMEM125, TMEM126A, TMEM130, TMEM134, TMEM135, TMEM140, TMEM147, TMEM14B, TMEM160, TMEM168, TMEM177, TMEM181, TMEM184C, TMEM205, TMEM208, TMEM209, TMEM219, TMEM223, TMEM231, TMEM255A, TMEM256, TMEM258, TMEM267, TMEM268, TMEM38B, TMEM39A, TMEM47, TMEM54, TMEM67, TMEM68, TMEM88, TMEM97, TMPRSS13, TMSB10, TMSB15A, TMSB4X, TNFRSF19, TNFRSF8, TNFSF11, TNK2, TNNI3, TNNT1, TNNT2, TOMM22, TOMM5, TOMM6, TOMM7, TOP1MT, TP53BP1, TP53INP1, TPBG, TPGS1, TPK1, TPM1, TPRKB, TPRN, TPT1, TRAF3IP2, TRAPPC1, TRAPPC2L, TRAPPC3, TRAPPC5, TRAPPC6A, TRIB3, TRIL, TRIM5, TRIR, TRMT1, TRMT10C, TRMT112, TRNAU1AP, TRPA1, TRPC3, TSEN15, TSEN34, TSPAN13, TSPAN5, TSPYL4, TSR3, TSSC4, TSTD2, TTC1, TTC13, TTC17, TTC28, TTC8, TTF1, TTL, TTLL1, TTR, TTYH2, TUBA1C, TUBB4B, TUBGCP3, TUFT1, TULP1, TXN, TXNDC17, TXNIP, TXNL4A, TYW2, U2AF1, UBA52, UBE2C, UBE2J1, UBE2K, UBE2M, UBE2Q1, UBE2S, UBE3B, UBL5, UBXN1, UBXN2B, UCHL3, UCMA, UCP2, UEVLD, UFC1, UFD1, UGGT2, ULBP1, ULK2, UPF1, UPF3B, UPK3BL1, UQCC2, UQCC5, UQCR10, UQCR11, UQCRB, UQCRH, UQCRQ, USF1, USF2, USP25, USP33, USP6NL, USP9X, UTP11, UTP23, UXT, VAMP8, VANGL2, VEGFA, VGLL4, VKORC1, VLDLR, VMA22, VPS35, VPS50, VRK3, VSIG10, VSNL1, WARS1, WASF1, WDFY1, WDR11, WDR18, WDR35, WDR47, WDR53, WDR74, WDR83OS, WFDC2, WNT4, WNT5A, WSCD1, WWC2, WWTR1, XBP1, XPOT, YBX1, YES1, YIF1B, YJU2, YRDC, YTHDF3, YWHAB, YWHAE, ZBED8, ZBTB1, ZBTB14, ZBTB2, ZBTB3, ZBTB39, ZC3H13, ZC3H7A, ZCCHC24, ZDHHC12, ZEB1, ZEB2, ZFAND2A, ZFAND2B, ZFHX4, ZFP28, ZFP30, ZFP36, ZFP42, ZFP57, ZFPM2, ZFR2, ZFYVE1, ZGPAT, ZIC3, ZIC4, ZIC5, ZKSCAN5, ZKSCAN8, ZMAT2, ZNF10, ZNF107, ZNF112, ZNF141, ZNF232, ZNF248, ZNF266, ZNF311, ZNF320, ZNF347, ZNF354C, ZNF362, ZNF414, ZNF425, ZNF44, ZNF441, ZNF442, ZNF45, ZNF451, ZNF473, ZNF511, ZNF516, ZNF521, ZNF529, ZNF532, ZNF534, ZNF548, ZNF549, ZNF558, ZNF560, ZNF566, ZNF57, ZNF572, ZNF581, ZNF593, ZNF596, ZNF606, ZNF607, ZNF627, ZNF662, ZNF668, ZNF669, ZNF689, ZNF692, ZNF699, ZNF709, ZNF711, ZNF726, ZNF747, ZNF75D, ZNF761, ZNF768, ZNF787, ZNF790, ZNF791, ZNF829, ZNF844, ZNF92, ZNHIT1, ZNHIT2, ZNRD2, ZSCAN22, ZSCAN25, ZSWIM7, ZZZ3

Column: 13072_2019_313_MOESM2_ESM.xlsx-NPC_DE_genes-gene
Caption: Principal component analysis (PCA) of log**2**  Additional file 2: Table S2. Differentially expressed genes across HD astrocyte differentiations
Genes (1337): ABCA1, ABCD1, ABHD1, ABHD3, ABLIM1, ABTB3, ACACA, ACHE, ACOT11, ACOT9, ACOX1, ACOX2, ACP6, ACSS1, ACSS3, ACTR3B, ADAM23, ADAMTS12, ADAMTS15, ADAMTS4, ADAMTS9, ADAMTSL2, ADCYAP1R1, ADGRA2, ADGRL2, ADGRL3, ADGRL4, ADM5, ADORA1, ADRA2A, ADSS2, AK1, AKAP6, AKR1B10, AKR1C1, AKR1C3, ALDH1A3, ALG2, ALX1, ALYREF, AMD1, ANGPT2, ANK2, ANKH, ANKRD28, ANKRD29, ANKRD6, ANLN, ANO1, ANO5, ANXA3, ANXA6, AP1S2, AP3M2, APBA2, APOBEC3B, APOE, ARFGEF3, ARHGAP11A, ARHGAP22, ARHGAP24, ARHGAP26, ARHGAP29, ARHGAP31, ARHGEF1, ARHGEF28, ARHGEF9, ARL15, ARL4D, ARPC1B, ARSF, ASF1B, ASPH, ASPHD1, ASPM, ATAD2, ATF3, ATL3, ATP10D, ATP2B1, ATP6V0E2, ATRAID, ATRNL1, AURKA, AURKB, AURKC, B3GALNT1, B3GNT7, B4GALNT1, BACE2, BBC3, BCHE, BCKDHB, BDNF, BEX2, BEX4, BICC1, BMF, BPGM, BRCA1, BTG1, BUB1, BUB1B, C12orf57, C14orf132, C18orf54, C19orf12, C1QL1, C1QTNF1, C1S, C1orf198, C1orf50, C1orf54, C3AR1, CA11, CA14, CACNA1A, CACNA1B, CACNA1C, CACNA2D3, CADM1, CADM3, CADPS2, CALB1, CALCRL, CALM1, CAPG, CAPN14, CAPNS1, CARD9, CARMIL1, CASP2, CAT, CATSPERG, CAVIN2, CAVIN3, CBR1, CBR3, CCDC167, CCDC80, CCL15, CCL4, CCNA2, CCNB2, CCND2, CCNF, CCNG1, CD151, CD200, CD24, CD36, CD47, CD9, CDC123, CDC20, CDC25B, CDC42, CDC42EP4, CDC45, CDC6, CDCA2, CDCA3, CDCA4, CDCA5, CDCA8, CDH11, CDH18, CDH20, CDH6, CDK1, CDK18, CDK19, CDK20, CDKN1A, CDKN2A, CDKN2C, CDT1, CELA1, CEMIP, CENPF, CENPN, CEP55, CEP85, CERCAM, CERS5, CFB, CFH, CFI, CGNL1, CGREF1, CHAF1B, CHDH, CHL1, CHN1, CHPT1, CHRM3, CHRNA1, CHST15, CHST2, CHST6, CHST7, CHSY1, CHTF18, CIT, CITED1, CKAP2L, CKAP4, CKAP5, CLASP2, CLDN11, CLIC1, CLN5, CLSPN, CLSTN2, CLSTN3, CNEP1R1, CNIH3, CNKSR2, CNN2, CNR1, CNTN6, CNTNAP2, CNTNAP3, COL11A1, COL14A1, COL16A1, COL1A2, COL22A1, COL24A1, COL26A1, COL2A1, COL4A1, COL4A5, COL5A1, COL5A2, COL6A1, COL7A1, COL8A1, COL9A1, CPE, CPEB2, CPED1, CPNE4, CPXM1, CRACR2B, CREB3L2, CREG1, CRELD1, CRYM, CSRP1, CTHRC1, CTPS2, CTSA, CTSF, CTSO, CTTNBP2NL, CXCL14, CXCL8, CXXC4, CYBA, CYP51A1, CYTL1, DAAM1, DAAM2, DAP, DAPK2, DBNDD2, DCBLD1, DCBLD2, DCT, DDB2, DDX11, DGKA, DGKB, DGKI, DHCR24, DHCR7, DHRS3, DHTKD1, DIPK1A, DIRAS2, DIRAS3, DIS3L2, DKK1, DLG2, DLGAP1, DLGAP5, DLX1, DLX2, DMD, DMRTA2, DNAJA2, DNAJC15, DNAJC6, DNER, DNMT1, DOCK10, DOCK2, DOCK3, DOCK9, DONSON, DOP1B, DPF3, DPH7, DPY19L1, DPYSL2, DPYSL3, DSE, DSEL, DSP, DTL, E2F1, E2F7, E2F8, EAF1, EBF1, EBI3, EBP, ECE1, ECI2, ECM1, ECT2, EDA2R, EDN1, EDN2, EFCC1, EFEMP1, EFHD2, EFNA1, EFNB3, EFR3B, EFS, EGFL7, EHBP1L1, EHD3, EIF1AX, EIF4E, EIF4EBP2, EIF5A, ELAPOR2, ELL2, ELOVL4, ELOVL6, EMC7, EMILIN1, ENG, ENO3, ENOX1, ENPP1, ENPP2, ENTPD2, EPCIP, EPHA2, EPHA4, EPHX1, ERBB4, ERICH3, ERLEC1, ERMAP, ERP29, ERV3-1, ERVMER34-1, ESCO2, ESPL1, EVA1C, EVC2, EXD2, EXO1, EYA1, EYA4, EZH2, F11R, F2RL1, FABP3, FABP5, FAIM, FAM111A, FAM13A, FAM13C, FAM151A, FAM167A, FAM171B, FAM174A, FAM228B, FAM81A, FANCD2, FANCG, FAT3, FBLN1, FBXL18, FBXO4, FBXO5, FBXO6, FBXW7, FCGRT, FDX1, FEM1A, FGD3, FGF1, FGF13, FGFBP3, FGFR2, FGFR3, FHL2, FIGN, FLNB, FLRT2, FN1, FNDC1, FNDC4, FOSL2, FOXA1, FOXB1, FOXG1, FOXM1, FOXN2, FOXP1, FOXP2, FOXRED2, FRAS1, FRMD6, FST, FSTL1, FTO, FUCA1, FUT8, FZD5, FZD6, G6PD, GAB1, GABRB2, GABRB3, GABRE, GABRQ, GADD45A, GALC, GALNT10, GALNT16, GALNT17, GALNT5, GART, GAS1, GAS6, GATA2, GATM, GCA, GDPD2, GDPD5, GEN1, GGH, GINM1, GINS1, GK, GLI2, GLIPR2, GLOD4, GLUD1, GNAI1, GNAS, GNG2, GP1BB, GPC4, GPLD1, GPNMB, GPR153, GPR37, GPRASP3, GPX1, GREB1L, GRIA2, GRIA3, GRID1, GRIN3A, GRIP1, GRM7, GSAP, GSE1, GSTM3, GSTO1, GTF2H5, GTSE1, GULP1, GXYLT2, GYG2, H1-3, H1-5, H2AX, H4C3, HAS2, HASPIN, HBEGF, HCRT, HDAC9, HDC, HEATR5A, HECTD2, HELLS, HEPH, HES5, HES6, HEXA, HEY2, HHAT, HHEX, HIP1, HIPK1, HJURP, HMGA2, HMGB2, HMGCR, HMGCS1, HMGN3, HOGA1, HOOK2, HOPX, HOXA2, HOXA5, HROB, HS2ST1, HS3ST1, HS3ST3A1, HSD17B6, HSDL2, HSPA1A, HSPB6, HTATIP2, HTR1D, HTRA1, HUNK, ICAM5, ID2, IDI1, IFI16, IFT70A, IGF2BP3, IGFBP2, IGFBP5, IGFBPL1, IGSF11, IKBKE, IL10RB, IL11RA, IL17RD, IL1RAP, IL6ST, INAFM1, INPP1, INSIG1, INTS1, IQGAP3, IQSEC1, IRAK1, IRF5, IRX5, ITFG1, ITGA2, ITGA3, ITGA6, ITGA7, ITGA8, ITGB2, ITGB5, ITGB8, ITIH5, ITM2B, ITM2C, ITPRIP, ITPRIPL2, JARID2, JUP, KALRN, KANK1, KAZN, KBTBD11, KCNA1, KCND1, KCNIP1, KCNIP3, KCNJ10, KCNJ2, KCNJ5, KCNN4, KCNT1, KCTD1, KCTD10, KDELR1, KHSRP, KIAA0319, KIAA1217, KIAA1958, KIF11, KIF14, KIF15, KIF18B, KIF20A, KIF20B, KIF22, KIF23, KIF24, KIF2C, KIF4B, KIF5A, KIFC1, KLF8, KLHDC8A, KLHL4, KLHL5, KNL1, KNTC1, KPNA2, KRT19, KRT20, KRT8, KYNU, LAIR2, LAMB1, LAMC1, LAMP2, LCN2, LDLR, LDOC1, LFNG, LGALS3, LGI1, LGI2, LGR4, LHFPL3, LHX6, LIFR, LIG1, LIMA1, LIN7A, LITAF, LIX1, LLGL1, LMNB1, LMNB2, LNPK, LNX1, LONRF1, LONRF2, LOX, LRP1B, LRP8, LRPAP1, LRRC1, LRRN2, LSS, LTA4H, LTBP1, LTBP2, LTBR, LYN, LYPLA2, LYPLAL1, LZTFL1, MAB21L1, MADD, MAGEH1, MAGI1, MAGI2, MAGT1, MALT1, MAN1B1, MAN2A2, MAOB, MAP3K1, MAP3K4, MAP3K6, MAP4K3, MAPK10, MARVELD1, MARVELD2, MASTL, MATN2, MBNL3, MBOAT1, MBP, MC4R, MCC, MCCC2, MCHR1, MCM10, MCM2, MCM3, MCM3AP, MCM4, MCM5, MCM6, MCM7, MCMBP, MDGA1, MEF2C, MEGF11, MELK, MELTF, MESP2, MET, MFAP4, MFSD12, MFSD2A, MGAT5B, MGME1, MICAL3, MKI67, MKRN3, MKX, MMP1, MMP11, MMP2, MMP23B, MMP24, MOAP1, MORC3, MPP7, MROH1, MRPL33, MSRA, MSS51, MT1E, MT3, MTUS1, MVK, MVP, MXI1, MXRA8, MYBL1, MYBL2, MYL12A, MYL9, MYLK, MYO1D, N4BP2L1, N4BP3, NACAD, NADK2, NAPEPLD, NAPRT, NAT16, NAV1, NBEAL2, NCALD, NCAM1, NCAM2, NCAN, NCAPD2, NCAPD3, NCAPG, NCAPG2, NCAPH, NDC80, NDE1, NDFIP1, NDN, NDNF, NEDD4L, NEFL, NEFM, NEIL3, NEK2, NEMP1, NENF, NETO2, NFE2L3, NFIX, NFKBIA, NGFR, NHSL2, NIBAN1, NIBAN2, NID1, NID2, NIM1K, NKAIN3, NLGN1, NLGN3, NLGN4X, NLRC5, NOL4, NOTCH1, NOTCH2, NPAS2, NPAS3, NPHP4, NPTX1, NPTX2, NR4A1, NR4A2, NRG1, NRGN, NRIP1, NRP2, NSD2, NT5DC2, NT5E, NTN4, NTRK2, NUAK1, NUDT14, NUF2, NUMA1, NUP205, NUP210, NUSAP1, NXPH1, OCIAD1, OCLN, OLFM2, OPHN1, OPLAH, OPRK1, OSBPL3, OSBPL5, OSTC, OSTM1, OXTR, P2RX4, P2RX7, P3H1, P3H2, P3H3, P3H4, PAK1, PAK3, PALD1, PALLD, PAPLN, PAQR3, PAQR8, PARP1, PARVA, PASK, PAX3, PAX6, PBK, PBX3, PCBP3, PCDH1, PCDH17, PCDH20, PCDH8, PCDHB12, PCDHB13, PCDHB2, PCDHB3, PCDHB8, PCDHB9, PCNT, PCOLCE, PCSK5, PCYT1B, PDE1C, PDE3B, PDE4A, PDE5A, PDE7B, PDLIM3, PDXK, PDZD7, PDZRN3, PDZRN4, PEG10, PELO, PERP, PET100, PFKFB4, PFKP, PFN2, PGBD5, PGF, PGGT1B, PGM5, PHF11, PHF19, PHLDA3, PHYHIPL, PI15, PID1, PIEZO1, PIGT, PIK3R5, PIMREG, PIRT, PITHD1, PITPNM3, PITRM1, PKN3, PLA2G3, PLAAT3, PLAT, PLAU, PLAUR, PLCB3, PLCE1, PLEKHA1, PLEKHB1, PLEKHG3, PLEKHH2, PLIN2, PLK1, PLK2, PLK4, PLP1, PLP2, PLS3, PLXNB3, PLXNC1, PLXND1, PMAIP1, PMEL, PMP22, PNMA2, PNMA8A, PNP, PNPLA3, POC1A, PODN, PODXL, PODXL2, POFUT2, POLA1, POLA2, POLD1, POLE, POLQ, POLR3A, POMT1, POSTN, POTEH, POU3F4, PPA2, PPARGC1A, PPDPF, PPIC, PPP1CB, PPP1R17, PPP1R1B, PPP1R3C, PPP3CA, PRC1, PREX1, PRICKLE1, PRKAR2B, PRKCB, PRKCD, PRODH, PRPH, PRR11, PRSS12, PRSS23, PRSS35, PSRC1, PSTPIP2, PTCH1, PTCH2, PTER, PTGDS, PTGR1, PTHLH, PTK2B, PTN, PTPN21, PTPN3, PTPRB, PTPRD, PTPRJ, PTPRM, PTPRN, PTPRZ1, PTX3, PWP2, PXDN, PXDNL, PYGL, QNG1, RAB11FIP5, RAB3GAP2, RAC3, RACGAP1, RAD51, RAD51AP1, RAI14, RAMP1, RAP1B, RAPGEF4, RASD1, RASGEF1C, RASSF2, RASSF4, RBM43, RBM44, RBMS3, RBP1, RCC1, RCN3, RECK, RECQL4, REPIN1, RESP18, RFC2, RFLNB, RFTN1, RFWD3, RFX3, RGMB, RGS16, RGS6, RGS7, RHOJ, RHPN2, RIMBP2, RIMKLA, RIPOR2, RND3, RNF144B, RNF152, RNF182, RNF207, RNF216, ROR2, RPA2, RPL23, RPL26L1, RPRM, RPS19, RPS27L, RPS4X, RRAGD, RRM2, RRM2B, RRP12, RRP1B, RTEL1, RTKN2, RTN1, RTN3, RUNX1T1, S100A3, S1PR1, S1PR3, SACK1D, SALL1, SALL2, SALL4, SAPCD2, SASH1, SAT1, SATB2, SAYSD1, SCARA3, SCARF2, SCD, SCD5, SCHIP1, SCN2A, SCN8A, SCNN1A, SDC1, SEC22C, SEC61B, SELENOM, SEMA3C, SEMA3E, SEMA5A, SEMA5B, SEMA6D, SEPHS1, SERINC2, SERPINA3, SERPINA5, SERPINB9, SERPINE2, SERPINF1, SESN2, SEZ6, SEZ6L2, SFXN3, SGK1, SGO2, SH2B2, SH3BGRL3, SH3BP4, SH3RF3, SHCBP1, SHH, SHISA9, SHROOM2, SIAE, SIL1, SIM2, SIPA1L2, SIRPA, SKA1, SKP2, SLC13A3, SLC15A2, SLC20A1, SLC22A15, SLC29A1, SLC2A11, SLC2A3, SLC34A2, SLC38A3, SLC38A5, SLC39A11, SLC40A1, SLC41A2, SLC4A8, SLC51A, SLC5A3, SLC6A15, SLC6A9, SLC9A7, SLC9B2, SLCO2A1, SLIT1, SLIT2, SLIT3, SLITRK1, SMARCA1, SMC6, SMIM3, SMPD1, SMS, SNAI2, SNAP25, SNCA, SNTB1, SOCS2, SORCS3, SORD, SOX6, SOX9, SP100, SPAG5, SPC25, SPECC1, SPIDR, SPINK2, SPMAP2L, SPOCK1, SPRING1, SQLE, SQOR, SRPRB, SRPX, SSH3, ST6GALNAC5, ST8SIA4, STAC, STEAP3, STIL, STING1, STK32B, STK39, STOM, STON2, STOX1, STPG3, STS, STX1A, STX3, STXBP6, SULF1, SULF2, SUMF1, SUSD4, SYNE1, SYNE3, SYS1, TACC3, TADA1, TAF1, TAGLN, TBC1D31, TBL2, TBX2, TCEAL5, TCEAL7, TCF19, TEDC2, TENT5A, TESC, TEX14, TEX30, TF, TFPI2, TGFA, TGFB1I1, TGFB2, TGFBR2, TGFBR3, THBS3, THBS4, THNSL2, THRB, THY1, TIAM1, TIGAR, TINAGL1, TJP2, TK1, TKTL1, TM4SF1, TM4SF19, TM7SF3, TMBIM1, TMBIM4, TMED1, TMED3, TMED9, TMEFF2, TMEM132A, TMEM132B, TMEM132E, TMEM150C, TMEM163, TMEM176A, TMEM176B, TMEM178A, TMEM178B, TMEM184C, TMEM221, TMEM255A, TMEM255B, TMEM35B, TMEM45A, TMEM59, TMEM59L, TMPRSS5, TNFRSF10B, TNFRSF11B, TNFRSF14, TNFRSF19, TNXB, TONSL, TOP2A, TOR4A, TOX3, TP53I3, TPBG, TPD52, TPD52L1, TPM4, TPPP3, TPST2, TPX2, TRAM2, TRAPPC2, TRIL, TRIM22, TRIM25, TRIM4, TRIM44, TRIM8, TRIP13, TRMT9B, TRPM8, TRPV4, TSKU, TSPAN11, TSPAN13, TSPAN15, TSPAN2, TTC19, TTC9, TTK, TTLL12, TUBB3, TUBB4A, TXLNB, TXNDC5, TXNIP, UBASH3B, UBD, UBE2C, UBE2E2, UBE2M, UBE2T, UCHL1, UCN2, UCP2, UHRF1, UNC5B, UNC5D, UPP1, UQCRQ, USF1, USP54, VCAN, VGLL2, VPS37B, VSTM4, VTN, VWA1, VWA5A, VWF, WARS1, WDHD1, WDR62, WDR76, WDR86, WDR90, WNT5A, WNT5B, WNT7B, WSCD1, XRCC2, XYLT1, YIF1B, ZCCHC24, ZFAND5, ZFHX3, ZFHX4, ZFP36L1, ZFP36L2, ZGRF1, ZIC2, ZIC3, ZMAT3, ZMYND10, ZNF28, ZNF365, ZNF367, ZNF385D, ZNF391, ZNF423, ZNF534, ZNF536, ZNF544, ZNF616, ZNF669, ZNF676, ZNF761, ZNF772, ZNF808, ZWINT
